Paper: PMC3763385
Gene lists read by software from the paper's tables and supplementary files (Rummagene). Names were converted to human gene symbols, whatever the organism studied; row order is not kept.

Column: bcj201331x3.doc-0-mAb
Caption: Click here for additional data file
Genes (12): CEACAM6, CD34, DNTT, CD58, CD38, ANPEP, FUT4, CD33, CD19, CD22, PTPRC, MME
